Paper: PMC9203579
Gene lists read by software from the paper's tables and supplementary files (Rummagene). Names were converted to human gene symbols, whatever the organism studied; row order is not kept.

Column: 41598_2022_14305_MOESM1_ESM.doc-1-Supplementary_Table_2_List_of_target_genes_for_dcRT-MLPA
Caption: Nine HIV + TB+ who died between 3 and 7 months, and **1**  Supplementary Tables
Genes (25): AIRE CCR7 CD19 CD3E CD4 CD8A CXCL10 GATA3 IFNG IL10 IL13 IL15 IL17A IL1B IL2 IL22RA1 IL4 IL5 IL6 IL7R IL9 NCAM1 RORC TBX21 TNF

Column: 41598_2022_14305_MOESM1_ESM.doc-1-Supplementary_Table_2_List_of_target_genes_for_dcRT-MLPA_2
Caption: Nine HIV + TB+ who died between 3 and 7 months, and **1**  Supplementary Tables
Genes (26): BCL2 CASP8 CCL2 CCL22 CCL4 CCL5 CD14 CD163 CTLA4 CXCL13 FASLG FOXP3 FPR1 GNLY GZMA GZMB IL12A IL12B IL23A IL2RA LAG3 PRF1 TGFB1 TNFRSF18 TNFRSF1A TNFRSF1B

Column: 41598_2022_14305_MOESM1_ESM.doc-1-Supplementary_Table_2_List_of_target_genes_for_dcRT-MLPA_4
Caption: Nine HIV + TB+ who died between 3 and 7 months, and **1**  Supplementary Tables
Genes (29): CCL13 CCL19 CD209 CLEC7A MRC1 MRC2 NLRC4 NLRP1 NLRP10 NLRP11 NLRP12 NLRP13 NLRP2 NLRP3 NLRP4 NLRP6 NLRP7 NOD1 NOD2 TLR1 TLR10 TLR2 TLR3 TLR4 TLR5 TLR6 TLR7 TLR8 TLR9

Column: 41598_2022_14305_MOESM1_ESM.doc-1-Unnamed_6
Caption: Nine HIV + TB+ who died between 3 and 7 months, and **1**  Supplementary Tables
Genes (25): ABR AREG B2M BPI CAMTA1 CXCR5 FCGR1A GAPDH GUSB LTF MARCO MMP9 NEDD4L RAB13 RAB24 RAB33A SEC14L1 SPP1 TAGAP TBC1D7 TGFBR2 TIMP2 TWIST1 ZNF331 ZNF532
